Source: Rummagene, which extracts columns of genes from supplementary tables. Genes are given as human symbols even where the study used another organism, and not in the table's order.

Genes (12): ARID5B, BCL2, CISH, GIMAP1, GIMAP2, GIMAP4, GIMAP5, GIMAP6, GIMAP7, MYB, NKX3-1, PIM1
Column: 2022_280761_LIM_TABLES_SUPPL.xlsx-Table_S2_Primers-Target_gene

Genes (13): AKT1, CISH, IL7R, JAK1, JAK2, JAK3, PIK3CA, PIK3CB, PIK3CD, PIK3CG, PIM1, STAT5A, STAT5B
Column: 2022_280761_LIM_TABLES_SUPPL.xlsx-Table_S5_DepMap-Unnamed_0

Genes (11): CISH, CSE1L, GAB2, HSPA8, KLF6, LENG8, NBEAL2, PGGHG, PIM1, SRSF6, UBC
Column: 2022_280761_LIM_TABLES_SUPPL.xlsx-Table_S6b_RNA-seq_DND-41-Genes

Paper: PMC9890034
